Paper: PMC4880811
Gene lists read by software from the paper's tables and supplementary files (Rummagene). Names were converted to human gene symbols, whatever the organism studied; row order is not kept.

Column: 40661_2016_Article_26.nxml--Unnamed_0
Caption: mutations have been documented as a frequent event in serous borderline tumors and LGSOC, [**1**]  Low 185 passage whole genome sequencingGeneCCDC110FAT1PCDHGA1USP45RP1L1PLBD1KRASKRT84ADAMTS17ADAM33
Genes (10): ADAM33 ADAMTS17 CCDC110 FAT1 KRAS KRT84 PCDHGA1 PLBD1 RP1L1 USP45
